Paper: PMC8620796
Gene lists read by software from the paper's tables and supplementary files (Rummagene). Names were converted to human gene symbols, whatever the organism studied; row order is not kept.

Column: cells-10-03113.nxml--Marker
Caption: have used beta-actin as an internal control. Details of antibody dilutions are given in **Table 2**  Summary of antibody dilutions used in the immunoblotting analysis of mitochondrial dynamics, mitochondrial biogenesis, and synaptic proteinsDRP1FIS1MFN1MFN2OPA1PGC1αNRF1NRF2TFAMPSD95SYNAPTOPHYSINRALBP1B-Actin
Genes (8): RALBP1, NRF1, DLG4, TFAM, OPA1, MFN2, FIS1, MFN1
